Gene lists read by software from the paper's tables and supplementary files (Rummagene). Names were converted to human gene symbols, whatever the organism studied; row order is not kept.

Genes (8): CA4 COL10A1 FAM107A GPM6A KCNJ8 MIF SPOCK2 SPP1
Column: fgene-12-656826.nxml--GSE10072
Caption: of leverage points, we assign the labels of those samples to their opposite class. **Table 6**  Gcta, L-meta, RL-each, and L-each in three lung cancer studiesCOL10A1SPOCK2LINC01140MIFKCNJ8CA4GPM6AFAM107ASPP1

Genes (7): CA4 COL10A1 EHD1 FUT2 GOLM1 KCNJ8 SPOCK2
Column: fgene-12-656826.nxml--GSE19804

Paper: PMC8288516
